Paper: PMC5405595
Source: Rummagene, which extracts columns of genes from supplementary tables. Genes are given as human symbols even where the study used another organism, and not in the table's order.

Column: 3827841.f5.xlsx-gene_list-Unnamed_0
Genes (103): MMP16, MYH2, CLDN14, MMP23B, CCL21, CLDN5, MYH11, ITGA4, MYH14, MYH1, ACTA1, CXCL6, MYH8, MMP7, PF4, MMP9, MMP12, MMP11, CXCL11, CLDN19, IL1B, ACTC1, MMP28, MYL1, MYH4, XCL1, CLDN22, CCL3L3, HRH1, IL36B, FN1, CXCL16, MMP3, IL1A, CCL19, SELE, CXCR4, ITGB7, CCL5, CXCR1, SDC4, IL1R1, CLDN2, PODXL2, ITGA1, SELL, TNF, MMP15, CLDN4, MMP13, MYL6, CCL17, IL18, MMP24, ITGB2, MMP19, C5AR1, CXCL13, MSN, ICAM2, IL36RN, ACTG1, CCL22, MMP2, CCL4, OPN1SW, MMP8, MMP17, CLDN23, IL1RN, GNAI1, MYL4, CXCL14, IL33, CCL2, MYH3, CXCR2, MYH7B, CCL20, CD34, CLDN10, CXCL3, MYL9, MYH7, CKLF, ACTB, ICAM1, SELP, AOC3, MMP27, ACTG2, CXCL2, ITGA5, MYH6, CLDN20, ITGA6, CLDN11, ACTA2, CXCL10, EZR, CCL24, CLDN1, CLDN15

Column: 3827841.f11.xlsx-gene_list-Unnamed_0
Genes (41): IL4R, MAPK13, TYK2, IL33R, IL18, LBP, FCGR2A, IL36RN, IL1RAPL2, STAT3, IL36B, IL33, IL1RAP, BLVRB, IL36R, BLVRA, IL1RAPL1, CD14, FCGR2B, TNF, MAP2K4, MAP3K14, NFKBIE, IL10, MAPK11, NFKB1, IL10RA, IKBKE, IKBKG, IL1B, ARG2, IL1A, IL10RB, SOCS3, HMOX1, FOS, IL6, MAP2K6, IL1RN, IL1R1, IL1R2

Column: 3827841.f9.xlsx-gene_list-Unnamed_0
Genes (53): IKBKG, TNFAIP6, TNFRSF11B, CEBPB, IL6R, IL33R, MAPK11, HSPB7, MAP3K14, CSNK2A2, JAK2, IL1RAP, MRAS, TNF, COL1A1, A2M, MAP2K6, NGFR, IL33, IL1R2, IL1RN, MAP2K1, MAP2K4, TRAF2, STAT3, IL1A, PIK3C2G, SOCS1, PIK3CB, ATM, PIK3CD, MAPK13, MAPK3, IL36B, MAPKAPK2, PIK3R5, IL18, ABCB1, IL6, PIK3R1, HSPB1, IKBKE, CD14, NFKBIE, LBP, IL36RN, TNFRSF1B, FOS, NFKB1, IL1R1, IL1B, SOCS3, IL36R

Column: 3827841.f7.xlsx-gene_list-Unnamed_0
Genes (93): CXCL3, ITGA6, HSPB1, CLDN4, CLDN5, CCL5, MMP13, MMP11, MMP7, CXCR2, CCL21, ICAM1, MMP12, CCL20, CXCL14, CLDN14, IL36RN, CCL24, C5AR1, TNFRSF11B, SDC3, IL1A, GNAI1, SELL, CLDN1, CLDN11, IL36B, HRH1, CLDN19, CXCR4, ITGA1, CLDN2, MSN, MMP19, CXCL10, SDC4, CXCL6, MMP2, SELE, SELPLG, OPN1SW, IL1RAP, IL18, ITGA5, CCL22, TNF, IL1B, SELP, EZR, PF4, IL33, CXCL13, ICAM2, MMP3, CKLF, CCL17, THY1, MMP16, MMP23B, CXCL11, CLDN20, MMP9, IL1RN, IL1R2, XCL1, FPR1, MMP17, CXCL2, CCL3L3, CCL2, IL36R, CXCL16, MMP24, MMP28, SDC1, CCL4, TNFRSF1B, CLDN22, CLDN15, CLDN10, MMP8, ITGA4, IL1R1, ITGAL, ITGB2, MMP27, IL33R, ITGAM, CSF3R, NGFR, CLDN23, MMP15, CCL19
